Paper: PMC2883287
Gene lists read by software from the paper's tables and supplementary files (Rummagene). Names were converted to human gene symbols, whatever the organism studied; row order is not kept.

Column: v1.xml-Table_2-Genes_in_LD_with_SNP
Genes (6): ADAMTS20 ATG10 CDCP2 IL20RB RPS23 TPRG1
